Paper: PMC4215164
Source: Rummagene, which extracts columns of genes from supplementary tables. Genes are given as human symbols even where the study used another organism, and not in the table's order.

Column: nihms619770.nxml--Nearest_Gene_s
Caption: showed eleven loci with significant effects on one or more of the iron-related phenotypes (**Table 1**)  Results from discovery, discovery + replication and conditional analyses. For each SNP and phenotype, results are given for the Discovery cohorts only (D, N = 23,986) and for the combined Discovery and Replication cohorts (D+R, N = 48,972). p-values are from meta-analysis of covariate-adjusted standardized regression coefficients of phenotypic values on the allele count for A1WDR75 – SLC40A1TFTFRCHFE(C282Y)HFE (H63D)TFR2NAT2ABOARNTLFADS2TEX14TMPRSS6(V736A)TF ((L247L)
Genes (10): ABO, BMAL1, FADS2, HFE, NAT2, TEX14, TF, TFR2, TFRC, TMPRSS6
